Paper: PMC9334773
Gene lists read by software from the paper's tables and supplementary files (Rummagene). Names were converted to human gene symbols, whatever the organism studied; row order is not kept.

Column: Table1.docx-0-Genes
Caption: Click here for additional data file
Genes (7): MYL6 BANK1 MEF2C FBXO7 GAPDH H3-3A TUBA1C
